Paper: PMC7250845
Source: Rummagene, which extracts columns of genes from supplementary tables. Genes are given as human symbols even where the study used another organism, and not in the table's order.

Column: 41598_2020_Article_65527.nxml--Gene
Caption: the most significant genes that positively or negatively correlate with cTnI peak (see Table **2**)  Validation of RNA-Seq data by RT-qPCR in an independent cohortNon-corrected modelDifferentially expressed genesTMEM120AGJB6MMP9ANO6CXCR4HIF1AGenes associated with cTnI peakZFPL1CHUK
Genes (8): CHUK HIF1A MMP9 ZFPL1 GJB6 ANO6 CXCR4 TMEM120A
